Paper: PMC10213763
Gene lists read by software from the paper's tables and supplementary files (Rummagene). Names were converted to human gene symbols, whatever the organism studied; row order is not kept.

Column: fimmu-14-1176619.nxml--Activity
Caption: natural regulation that we, and others, have described in the last three decades ( **Table 1**)  Modulators of chemokine activitiesCCR1CCL2 (9–76)CCL11CCL18CXCL9CXCL10CXCL11CCL7CCL26CXCL11CCR2CXCL12CXCL10CXCL4CXCL13CXCL9HNP1GalectinsHMGB1
Genes (7): CCR2, CCR3, CCR4, CCR5, CCR7, CXCR3, CXCR4

Column: fimmu-14-1176619.nxml--Receptor
Genes (9): CCL18, CCL7, CCR1, CCR2, CXCL10, CXCL12, CXCL13, CXCL9, PF4
